Paper: PMC5052571
Gene lists read by software from the paper's tables and supplementary files (Rummagene). Names were converted to human gene symbols, whatever the organism studied; row order is not kept.

Column: srep34619.nxml--Unnamed_2
Caption: The PTR-TOF data was used in a further analysis known as SIMPER (**Table 4**)  SIMPER results of pair-wise comparisons on selected samplesCodeaC1C3C4C6C25C7C2C13C10C8C27C21C12C17C5C20C29
Genes (11): C12orf57, C4A, C5, C6, C7, CKLF, NUCLEOLIN, PLAC8, POLR3G, SUPT20H, TBL1XR1

Column: srep34619.nxml--Unnamed_6
Caption: The PTR-TOF data was used in a further analysis known as SIMPER (**Table 4**)  SIMPER results of pair-wise comparisons on selected samplesCodeaC1C3C4C6C25C7C2C13C10C8C27C21C12C17C5C20C29
Genes (9): BBS9, C12orf57, C2, C3, C4A, C5, NUCLEOLIN, SUPT20H, TBL1XR1

Column: srep34619.nxml--Unnamed_4
Caption: The PTR-TOF data was used in a further analysis known as SIMPER (**Table 4**)  SIMPER results of pair-wise comparisons on selected samplesCodeaC1C3C4C6C25C7C2C13C10C8C27C21C12C17C5C20C29
Genes (10): C12orf57, C2, C3, C4A, C5, C6, C7, POLR3H, SUPT20H, TBL1XR1
